Paper: PMC7575718
Gene lists read by software from the paper's tables and supplementary files (Rummagene). Names were converted to human gene symbols, whatever the organism studied; row order is not kept.

Column: fonc-10-579221.nxml--Genes
Caption: and ET, although SMF is less so. Data for several genes are listed in **Table 2**  Gene mutation frequencies (%) among MPN entitiesASXL1U2AF1SRSF2TET2SF3B1GNASEZH2DNMT3ASETBP1NF1TP53NRASMLL3PHF6ZRSR2CBLCUX1RUNX1NFE2
Genes (19): RUNX1 NF1 SF3B1 NFE2 NRAS ASXL1 CUX1 EZH2 KMT2C PHF6 SETBP1 CBL DNMT3A U2AF1 SRSF2 TET2 GNAS TP53 ZRSR2
